Paper: PMC12541898
Gene lists read by software from the paper's tables and supplementary files (Rummagene). Names were converted to human gene symbols, whatever the organism studied; row order is not kept.

Column: GLIA-73-2338.nxml-TABLE_1-Gene
Genes (12): ABCA1 ABCD1 ARSA ASAH1 CYP27A1 DHCR7 GALC GLA PHYH PSAP SGPL1 SMPD1
